Source: Rummagene, which extracts columns of genes from supplementary tables. Genes are given as human symbols even where the study used another organism, and not in the table's order.

Genes (9): TNF EMP1 CCND1 FOSL1 ATF4 TNFSF10 CDKN1A SQSTM1 GAPDH
Column: oncotarget-09-566.nxml--Gene
Caption: by 40 cycles of 95°C for 5 s and 60°C for 34 s. Table **2**  The sequences of primersATF4CDKN1ACCND1EMP1FOSL1GAPDHHMOXSQSTM1TNFTNFSF10

Paper: PMC5787490
